Paper: PMC7315523
Gene lists read by software from the paper's tables and supplementary files (Rummagene). Names were converted to human gene symbols, whatever the organism studied; row order is not kept.

Column: 13059_2020_2064_MOESM2_ESM.xlsx-Table_S1-Table_S1_Cell_cluster_specific_gene_identified_by_serut
Caption: We identified six classes of T cells (C0, C1, C3, C11, C13, C**2**)  Additional file 2: Table S1. Cell cluster specific gene identified by serut
Genes (1510): PDIA4 CAVIN2 VWF ANTXR1 CENPE PTTG1 CCDC3 LRRC46 SPARCL1 CCDC33 EPS8 ANGPT2 SULF1 LGALS3BP TUBB SOCS2 CPXM1 PROM1 CFAP52 SPINK5 S100A16 PILRA FCGBP KRT8 SLC31A2 CD69 IFI30 KIT CLDN3 CCL20 C16orf89 IL10 GCHFR EPCAM FLT1 S100A13 DNAAF6 CKAP4 LAMB1 RGS5 DDAH1 EFHC1 VWA1 JUP MMRN1 TIMP3 IL6 HLA-DMA HBEGF CIMAP3 KDELR3 CFAP276 TFRC DIPK2B RETN SPMIP6 CENPU SERPINH1 PTPRB KLF5 ZNF385B MT1M SLC16A3 GAA THBS1 UACA CLEC5A C3AR1 BICC1 ROS1 ABI3BP NEXN KLK12 DNASE2 JCHAIN CFAP263 DUSP5 STAB1 IGFBP3 KNL1 FKBP11 DHCR24 TMEM231 CIMAP1B HGF MT1X CDHR3 HSPG2 CIMIP1 DERL3 LRG1 SCD MYL9 SFTPA2 MEF2C SPP1 LAPTM4B NFKBIA NMB MPZL2 RRAD DNAAF1 CTHRC1 CD207 CEBPD TMEM100 SERPINE2 ALPL PCNA COL6A2 FSCN1 AGR2 SDC3 COL4A1 PPP1R42 MYO6 CDH11 MANF AGR3 CCDC17 BIRC3 FGA AQP1 CCN2 GRN PPFIBP1 LRRIQ1 C1QB LGMN B3GNT7 SOX17 CTXN1 MFSD1 F2RL3 LTA4H EDNRA TM4SF1 BAG3 ESCO2 XCL2 S100A11 AGER TMC5 RCAN1 PALMD EGFL6 TEKT1 SUSD2 GPIHBP1 ECM2 HLA-DMB CFAP100 RBM47 DLL4 CTSS HMCN1 CXCL12 PBK CDT1 DKK3 CHCHD6 DSTN KLRB1 PMEPA1 LIF CSTA PHLDA1 LSAMP CD8A SLAMF8 HSP90B1 CAPN8 CD27 CETN2 ALOX5AP IGSF6 LOX FN1 PLPP1 OMD CD93 CADM1 EDNRB ASAH1 CCL2 KRT18 MT1E CDC42EP5 NME4 GSTA1 COL10A1 CIMIP2B CHN1 CDKN1A HLA-DQA2 PYCR1 RGS1 MMRN2 CFAP53 MT1G LGALS9 LRRK2 TYMP NPW COL1A1 C1R C1orf116 ERBB3 KLRD1 PTPN13 SAA1 LAMC2 RCN3 SLCO2A1 DUSP6 CLEC4C CFP C7 S100A9 SEMA3F TSPO TEKT4 RBP7 TK1 PODN TCF4 GNG11 DLC1 PLAUR ANKRD37 CLDN4 TIE1 COL3A1 NDRG2 ECRG4 CFAP95 POLR1F ACOT7 CYYR1 FBLIM1 CXADR MX1 TXN CDA NPR3 RIIAD1 COL16A1 GGT5 TREM1 CENPF CTSZ GPX8 TGM2 COL5A1 PLAAT3 PAEP SCGB2A1 RCN1 SLC22A31 HLA-DRB1 CCL18 MFGE8 LAMP5 HNMT BATF EFNA1 IFI6 MFAP4 C3 SPARC SELP ANKRD36C PYCARD CCDC181 CFAP210 CHPF PIGR APOC1 GZMB ITGA3 SMCO4 CD3D PPARG SAA2 RASIP1 DYNLRB2 MMP9 CALHM6 LTBP1 DRAM1 MOXD1 HES1 HLA-DQB1 CLDN18 NPR1 CCL3L1 PLD3 OCLN PECAM1 FABP5 AKAP12 CXCL10 MS4A1 ANXA2 CCDC102B HMGB3 ADH1B VWA3B FBN1 PFN2 CFAP77 FOLR2 ZMYND10 MMP12 RDH10 C7orf57 PTAFR MT-CO1 TCL1A SFRP2 QPRT NDRG1 SRPX2 AIF1 ABHD5 PLA2G7 MAL2 NME5 CD7 TMEM54 ITGBL1 RND1 DIRAS3 CCL19 NKX2-1 CKS2 PLPP3 ZFAND2A SPINK2 CCL4 CSRP2 DPYSL3 MYDGF CERCAM ECSCR ITGB6 GINS2 ZNF683 SCGB3A2 CD1C EREG AREG MT2A PRDX1 TSPAN4 STOML3 ANGPTL2 ENG GLRX CFAP157 PTPRF C2 RSPH9 DST IL23A CDCA8 FOLR1 RAMP3 G0S2 SDF2L1 SOCS3 PTP4A3 EHF CATSPERD EGFR PMAIP1 F3 ABCA1 DEFB1 NPC2 CCL14 RAD51AP1 CDHR4 TRIM2 F2R MAPK15 RAMP2 PCDH7 MYO1B ZBBX HLA-DQA1 TEKT2 TMPRSS2 ID1 ZNF331 XCL1 IER2 MYBL2 JSRP1 CFB XBP1 CTLA4 TUBB2A TMEM176B CCL4L2 STEAP4 CD74 CFAP300 LDB2 JAM2 TMEM176A PXDN IGFBP5 COXFA4L2 KCNMA1 CENPW SELENBP1 SLC18A2 PLOD2 ENAH ARRDC4 MCM7 MAD2L1 SLC7A11 SPATA18 TGFB1I1 HSPA1A PCDH9 GMNN NUAK1 RHOC VGLL3 NOTCH4 GSTP1 NTN4 VWA5A CXCL13 MGP CHI3L1 IRX3 HDC CD36 RIBC2 KRT7 MAOB TIMP2 SCGB1A1 S100A8 MORN2 LGALS3 BPIFB1 ID4 PRDX4 CCN1 PIERCE1 C6orf118 NQO1 SOX18 C4BPA CYB5A FAM216B BHLHE41 MSR1 FBLN5 FOXJ1 CCL5 CD300E QSOX1 GUCY1A2 MORN5 TSPAN3 CALCA SMIM22 BACE2 CX3CL1 CLEC10A LOXL1 SEMA3C HLA-DRB5 ADGRL4 IL7R TUSC3 ALOX5 PPIF ACVRL1 GATA2 CPE IRF8 CTSG CALD1 STK33 EPHA2 TSPAN12 PLA2G1B TPSAB1 FLRT3 DYNLT4 KRT5 MS4A7 PRSS22 RHEX PKIB SIRPA FBXO32 SGK1 NAPSA GPX3 CEP55 MT1F LAD1 FCER1G NPDC1 DDR2 HBA1 KLRC2 BICDL2 SELENOP BCAM C11orf97 SPINT1 NME1 MUC21 ABCA6 FOS NKG7 PTGIS CD1A OTOA DAB2 FST CCR7 DYDC2 PCP4 NOTCH3 DSG2 FCER1A MS4A8 SNX10 MRC2 LAMB3 INSR CTSB TGFBI C1QC ITGB5 KRTCAP3 CAPSL GEM COL12A1 S100A4 MYLK SOX4 CFAP47 RGS2 MCOLN1 GADD45B CD86 LAIR2 CFAP43 KLF4 IL2RA CLEC4A SLC1A3 ATP11A HMGB2 YBX3 CALU CD164L2 JAG1 FPR1 APP CAPG FNIP2 ASPM RTKN2 RP1 MYH14 CFAP299 CST7 ABCC9 LTBP2 CTSC LRRC10B HSPA1B CEACAM5 GPR34 CD34 MYCT1 C19orf33 RHOV TNFAIP6 TENT5A CSF2 F13A1 CFAP45 CFAP144 HYAL2 CFAP251 RGS13 WARS1 INHBB BIRC5 RBP4 MFAP2 TRIB1 FOXP3 SLIT2 SCPEP1 UBE2S LHFPL2 CD160 RHOB ADIRF LXN DEPP1 DNAJA4 SNCG SFTPB TXNDC17 NBL1 KLRF1 ID2 PLVAP MNS1 PPIB CCL3 C1S CKS1B LGALS2 SCEL MKI67 PLEK FTH1 TPX2 STXBP2 EFCAB10 TACSTD2 NHERF2 FRY FGF7 GAS1 NR2F2 FCGR2B AXL PCDH17 CD55 VEGFA CYBRD1 ALDH2 CCL23 TPM2 TDO2 CDK1 ISLR FIBIN MDM2 MZB1 ENPP2 DMKN SPTBN1 LRATD1 SLC40A1 S100A12 CXCL9 CDH5 HJURP AURKA OLR1 VCAM1 TUBB4B STOM HAMP CAV2 IL22RA2 CSF3R HMGA1 ANKRD66 SDC4 SERPINF1 DNASE1L3 GAS6 GPRC5A BGN ERN1 LMAN1 FCGR1A PLBD1 FBLN2 FBP1 IGF1 LAMC1 HEXB GPNMB SLC34A2 MMP23B CCDC74B CSF2RA TPM1 IGLL5 CD24 LEPR ADGRL2 FKBP10 HLA-DPB1 CD163 MGLL AURKB FAP CCL8 PLA2G2D HOPX JUN CTSE MS4A6A SFN WFDC2 NFIA ESM1 LUM FABP6 FAM3B FGFBP2 SGO2 LDLRAD1 TREM2 PCDH12 ESAM CIBAR2 NUPR1 HYDIN SDC1 CLEC11A CCL22 PCLAF PIM2 OASL TUBB6 SMC4 CPA3 SERINC2 CD302 DNAH5 HCAR3 MTUS1 NPL FTL DNAAF3 HBA2 F11R SYT8 MET GUCY1A1 NUCB2 CD81 ITGA1 LAMA4 H4C3 AKR1B1 TMEM190 LILRB2 SOD2 TCEAL9 ID3 IL1A PPIC CLDN5 IFNG STC1 TYROBP SLC25A5 MS4A4A OLFML2B A2M PPT1 SLCO2B1 UBE2T SPI1 PDLIM1 SLC39A8 TBX2 GZMA ADAMDEC1 ERICH3 TNFRSF17 NEURL1B NR1H3 PLAC9 CLEC14A CKB CPVL CXCL2 DUSP23 COXFA4L3 FHL2 NRP1 PPIL6 PLAC8 TCIM CDKN3 CXCL16 ACTB TYMS QPCT GPD1 TIMP1 SCGB3A1 TPPP3 TKT RASD1 SHCBP1 SLC7A7 PIP FAM107A ARMC3 HSPA6 S100B KPNA2 ADAM15 PEG10 PON3 PRSS2 FILIP1L COX4I2 PSAP FMNL2 RND3 HMOX1 TMEM233 COL6A1 TIGIT SFTPD CLEC12A PHLDA2 IL1RN MGST1 NUF2 EDIL3 GM2A DSC2 EPAS1 EFNB2 TUBA4B TUBA1C INHBA CCNB2 RARRES1 CST1 RAI14 SERPINE1 KLRC1 DHRS9 CFH SDR16C5 HCK C22orf15 PCOLCE HSPB1 CD14 TNFRSF12A MS4A2 RSPH1 LIFR ERBB2 CRISPLD2 DNAH7 BTNL9 GJA5 CEACAM6 LONRF2 IL18 C5AR1 GZMK NET1 TSPAN19 FAM229B PITX1 PDGFRA NEDD4L CFAP126 CH25H ICAM1 CENPA ADAP2 SERPINA1 ACE SAT1 AQP9 GNLY S100A14 PGF ZDHHC9 PTX3 DNAH6 COL4A2 CXCL1 UBE2C PEBP4 LIPH RGCC KIF23 MUC4 FABP4 PLK1 PCSK1N SOD3 THY1 LAMA2 LYZ UBD MACC1 C11orf96 PDK4 IL13RA1 TMEM125 METTL27 NUSAP1 ALOX15B NCAPG AEBP1 PLD4 VAT1 CENPM CLDN10 FMO3 CXCL3 DNAI4 MAFF CFAP46 APLNR PLTP ALDH1A1 EGLN3 IRX2 HCAR2 ICOS PALLD MMP19 MB IGFBP2 MXD1 CLIC6 ROPN1L SOX2 CES1 DPP4 PHLDA3 SLC2A1 BLVRB ITGB4 THBD DLGAP5 GUCY1B1 IFI27 ALOX15 TCEAL4 CD2 CCDC80 CYP4B1 ATF3 LCN2 WWTR1 LY96 SPC25 RNF130 CCDC88A PRSS23 IFT57 MT1A PLEKHH2 TAGLN MRC1 S100A2 TMEM45A TFF3 CST3 SNTN MARCKSL1 IFITM3 FPR3 CREB3L1 PGD MALL EMP2 RAB13 PON2 CCDC146 ACTN1 FAT1 SPON2 COL6A3 FILIP1 H1-2 VSTM2L CCL11 FGL2 CDH1 GOLM1 MACROH2A1 CREG1 FCGR2A GBP1 LAIR1 RGS22 ACTA2 H2AZ1 FAM114A1 FOXA2 CCNA2 CAV1 LKAAEAR1 SLAMF7 CD151 CD68 HTRA3 MXRA5 SPAG6 OTUD1 AVPI1 TNFRSF21 CRTAM TSPAN6 HBB NRGN KDELR2 EMCN IL33R TFPI BMP2 CLU CTNNAL1 C1orf162 YWHAH ADAMTS4 STARD10 CALCRL DHFR KRT19 PSCA LTC4S S100A6 CYBB CD38 GLA CLIC3 LGALS1 ADGRF5 BCAT1 PDLIM3 RRM2 CTSL KRT86 RGS16 LSR CLDN7 NFIB DNAH10 C21orf58 CDCA3 CLDN1 SPINT2 CEBPB GLUL MARCKS CXCL17 PGM2L1 ERLN ANGPTL4 VCAN CTSD PLEKHS1 LOXL2 BCL2A1 ZWINT GLDN GTSE1 CAPS ATAD2 NTM OSMR HEG1 TRIM29 DCN MAP1A SEZ6L2 SIGLEC1 NPNT RRBP1 SAXO2 SLC16A10 PLA2G2A CYGB CAVIN3 GJC1 SPATS2L LHFPL6 CCN5 PRSS8 SVIL TNFRSF18 PLK2 SCT FKBP1A EGR1 PMP22 NTS MMP11 COL15A1 CA2 TNXB CSTB DNAI2 MYC SERPING1 ADGB PTGDS BNIP3 SHROOM3 TNFAIP2 CNN3 SYNPO FAM110D OCIAD2 GSN VIM LMCD1 ELN ELF3 TSPAN13 APOD SPRR2D CTTN MSMB ALDH1A3 PGC HSPA5 LST1 ARFGEF3 CYP27A1 ABCC3 MSRB3 ACKR1 SEC11C VSIG4 DDIT4 HOATZ TMEM98 CAVIN1 GADD45A ITGA2 GSTA2 LMO7 CABCOCO1 ENKUR ASS1 TCN2 PRDX2 DUSP1 FASN IGFBP7 CLSPN FAM167B SFTPC THSD7A TNFSF13B TMEM37 ERRFI1 NLRP3 HEY1 GJA1 TNFRSF9 PLPP2 KIF11 S100P PDGFRB LDLR RARRES2 NCOA7 LPCAT1 FRZB FCGRT HPGDS TMC4 C6 TUBA1A DRC1 CP RNASE1 ETS2 MATN2 DNAH9 GAPDH MLPH GPR183 KDR SLC12A8 IL4I1 AKR1C3 LPL MECOM EGFL7 BANK1 COX7A1 IL3RA FXYD3 HLA-DRA OGN PTMS C1QA BCL6B CFD ADGRF1 STMND1 PHACTR1 CFAP74 GZMH HMMR ADAMTS9 PDIA6 IL32 MPEG1 CCL21 PLS3 RHOBTB3 S100A10 CSF1R APOE PRF1 CDC42EP1 BEX3 AKAP14 KRT81 MMP7 RSPH4A RAMP1 FSTL3 CHIT1 VPREB3 SFRP4 SERPINB2 FUCA1 IFI44L ASPN SDC2 SCNN1A TAMALIN ATOX1 HSD17B6 NR2F1 ANPEP ABCA3 PRRX1 MMP2 SPA17 HERPUD1 TNFRSF4 H1-3 NOSTRIN CTSK H1-0 COL8A1 TINAGL1 DNALI1 CLXN ODAD1 EDN1 LIMCH1 SPAG4 PTPRT CCND1 ARHGAP29 RBPMS CNKSR3 CFAP107 CHST9 EPHX1 CD63 OSM GPC4 CDC20 ITGAV MDK NCF2 MAOA OSCAR HLA-DPA1 CCNA1 CCDC170 CPM WDR38 MUC15 HLA-DQB2 IGFBP6 CLEC7A TNFSF10 THBS2 MACROD2 MFSD2A AQP4 CCDC74A ASPH CCL15 TSPAN7 CLEC4E SSPN FGG CST6 CRIP2 FERMT2 TM4SF18 TOP2A NRN1 FSTL1 CTSH MAGED1 SPEF1 SFTA2 DUSP4 CFAP73 LILRB4 CD83 LILRA4 LMO3 CCL17 DCDC2B NAMPT SPRY1 CRIP1 LRP1 HPGD ITM2A MAFB NRP2 LTF IGFL2 FGL1 MARCO HES4 SSR4 AQP3 COLEC12 FCRL5 HIGD1B PTN CD248 EFEMP1 RAB31 CTSW ITM2C FMO2 CD1E MMP14 TUBA1B FKBP2 LILRB5 FABP3 KCTD12 FCN1 CRB3 AGRN PACRG PTGS2 MUC1 DNAH12 COL1A2 EMP1 CRABP2 TNNT1 ATP1B1 SLC11A1 EMILIN1 ADAMTS1 SELENOM IGFBP4 SLC15A3 IDH1 SPAG17 CYP1B1 CRYM LAG3 IL1B RAB25 STEAP1 PDPN SLPI C12orf75 OMG ADCYAP1 TSC22D1 OLFML3 FBLN1 PMCH ITGB2 CMC1 IDO1 STMN1 CCDC78 ACTG1 CD9 FAM81B SLC44A4 LAMP3 KRT15 SFTPA1 ATF5 RNASE6 ALCAM FCGR3A TPSB2 EHD2 DIO2 ADM HTRA1 RAB32 GADD45G BRI3 CXCL14 PERP CDKN1C IER3 ITGA6 SACK1A CFAP90 MCEMP1 GDF15 TJP1 ASF1B CD59 SNAI1 PLIN2 GALNT18 DAW1 PTK7 PCOLCE2 SCN7A PDLIM4 BASP1 VMO1 DPT CD79A MAP1B LRIG3 LIPA IL1R1 DNAJB1 DNAH11 ECM1 COL5A2 OSR2 CD1B LTB SORBS2 SPIB DUT DSP NR4A1 INSIG1 RSAD2 PODXL HMGN2 MNDA ICA1 ITGAX PPP1R14A FOXA1 TBX3 NES PRUNE2 CD8B VAMP5 CCNB1 CAMK2N1 KCNJ8 NID1 SNAI2 CXCL8 COL18A1 C1orf54 PPA1 APLP2 FHL1 SPHK1 MXRA8 POSTN CCL13 FMOD PRELP SPINK1 FAM13C GPR84 RASSF4 TSPAN1 NECTIN2 ACP5 SDS MPP1 MCAM NNMT DRC3 SLC6A14 LRRC26 COL14A1 PLAU PDZK1IP1 CXCL5 JCAD IL33 ISG15 LY86 C11orf16 PLXDC2

Column: 13059_2020_2064_MOESM2_ESM.xlsx-Table_S1-Unnamed_6
Caption: We identified six classes of T cells (C0, C1, C3, C11, C13, C**2**)  Additional file 2: Table S1. Cell cluster specific gene identified by serut
Genes (12): TBL1XR1 C9 SUPT20H C4A C2 BBS9 C12orf57 C6 C3 C7 PLAC8 C5
